Paper: PMC4206838 (part 1 of 3)
Source: Rummagene, which extracts columns of genes from supplementary tables. Genes are given as human symbols even where the study used another organism, and not in the table's order.

Column: ncomms6283-s2.xlsx-DC_modules_GSEA_Geneset-M14_1
Caption: Supplementary Data 1 [Gene Set Modules]Supplementary Data 1
Genes (14): F13A1, NISCH, TGFBI, CD209, GFRA2, MAF, SLCO2B1, TBXAS1, CCL20, NPL, PDXK, FCER1A, SELENOP, DENND11

Column: ncomms6283-s2.xlsx-DC_modules_GSEA_Geneset-M16_1
Caption: Supplementary Data 1 [Gene Set Modules]Supplementary Data 1
Genes (13): SOD2, CCL4L2, TNFAIP3, EHD1, CCL3L3, CCL3, SOCS3, NFKBIZ, PTGS2, NFKBIA, IL1B, CXCL8, CCL3L1

Column: ncomms6283-s2.xlsx-DC_modules_GSEA_Geneset-M18_1
Caption: Supplementary Data 1 [Gene Set Modules]Supplementary Data 1
Genes (15): AVPI1, ID3, MBP, RGS19, RARA, TGFBR2, SGK1, PPM1M, CEBPA, KCNK6, IRF2BP2, TSC22D3, MXD4, CMTM3, LYL1

Column: ncomms6283-s2.xlsx-DC_modules_GSEA_Geneset-M18_2
Caption: Supplementary Data 1 [Gene Set Modules]Supplementary Data 1
Genes (14): QPCT, CD1C, CKLF, CD1A, ASGR2, PKIB, CLEC4F, CD36, CD1E, CD1B, TNFSF12, CLEC10A, LYZ, HERC5

Column: ncomms6283-s2.xlsx-DC_modules_GSEA_Geneset-M19_1
Caption: Supplementary Data 1 [Gene Set Modules]Supplementary Data 1
Genes (13): IFIH1, OAS1, UBE2L6, MX1, STAT1, IFI27, XAF1, IFIT1, NT5C3A, IFI6, IFI44L, OAS2, OAS3

Column: ncomms6283-s2.xlsx-DC_modules_GSEA_Geneset-M19_2
Caption: Supplementary Data 1 [Gene Set Modules]Supplementary Data 1
Genes (12): MKNK1, CTSB, GCNT1, ITGAM, CSF1R, FES, NPL, CCNY, MS4A6A, RXRA, ITGB5, JAML

Column: ncomms6283-s2.xlsx-DC_modules_GSEA_Geneset-M20_1
Caption: Supplementary Data 1 [Gene Set Modules]Supplementary Data 1
Genes (16): NAGK, EVI2B, ZNF467, LPAR6, PYCARD, GPR162, CARD9, CKLF, ARHGAP9, SGK1, DCXR, DOK2, OTULINL, PARVG, DNMT1, MAPKAPK3

Column: ncomms6283-s2.xlsx-DC_modules_GSEA_Geneset-M20_2
Caption: Supplementary Data 1 [Gene Set Modules]Supplementary Data 1
Genes (16): PDE4B, IRF1, SLC2A6, DRAM1, TRAF1, ASGR1, RNF144B, ZC3H12A, TNFRSF9, ADORA2A, GBP1, CD40, RIPK2, SOD2, GADD45A, TNIP1

Column: ncomms6283-s2.xlsx-DC_modules_GSEA_Geneset-M21_1
Caption: Supplementary Data 1 [Gene Set Modules]Supplementary Data 1
Genes (19): TMEM243, MFNG, CMTM7, NUP214, ACP5, FRAT2, RGS18, DHRS9, WIPF1, KCTD5, DEF6, IDH1, CD300A, COLEC12, PTPRO, CTSD, OXR1, RGCC, FBP1

Column: ncomms6283-s2.xlsx-DC_modules_GSEA_Geneset-M21_2
Caption: Supplementary Data 1 [Gene Set Modules]Supplementary Data 1
Genes (14): FCGRT, FOLR2, MPP1, GNPDA1, ANG, CCL23, RNASE1, CFD, CCL18, CCL13, FCER2, STAB1, KCTD12, MAFB

Column: ncomms6283-s2.xlsx-DC_modules_GSEA_Geneset-M22_1
Caption: Supplementary Data 1 [Gene Set Modules]Supplementary Data 1
Genes (15): ZNF217, SIDT2, PECAM1, SLC49A4, TM6SF1, MACROH2A1, FAM13A, FCGR2B, EVI2A, CCR7, MTMR10, SNX30, GPNMB, GRAMD4, APBB1IP

Column: ncomms6283-s2.xlsx-DC_modules_GSEA_Geneset-M22_2
Caption: Supplementary Data 1 [Gene Set Modules]Supplementary Data 1
Genes (14): IFITM2, COXFA4L3, LY6E, PSME2, PARP9, SPPL2A, LAMP3, IRF9, PARP12, EPSTI1, OAS2, IFI6, TAP1, IFITM3

Column: ncomms6283-s2.xlsx-DC_modules_GSEA_Geneset-M22_3
Caption: Supplementary Data 1 [Gene Set Modules]Supplementary Data 1
Genes (14): MT1A, GRAMD1A, SERPINA1, MARCKS, NABP1, DNAJB6, G0S2, CFB, IL4I1, NFKB2, EBI3, ARSA, DUSP5, GADD45A

Column: ncomms6283-s2.xlsx-DC_modules_GSEA_Geneset-M23_1
Caption: Supplementary Data 1 [Gene Set Modules]Supplementary Data 1
Genes (22): CRTAP, RCBTB2, ERP29, RNASE6, SLC46A3, VAMP8, FUCA1, HLA-DMB, CMTM7, CLEC7A, PRCP, CTSC, QPRT, C1orf162, GMFG, CAMK1, FGL2, ALOX5, DUSP23, LTB, EVL, MGST2

Column: ncomms6283-s2.xlsx-DC_modules_GSEA_Geneset-M24_1
Caption: Supplementary Data 1 [Gene Set Modules]Supplementary Data 1
Genes (25): ABCC3, CD9, GGA2, CD4, ANKRD33, APLP2, NCF4, TIMP2, MIF4GD, PRMT2IP, RTN3, TKT, MFSD1, ITGB5, PTPRE, CUEDC1, CSK, SYK, PTPN6, HEXB, MACROH2A1, HLA-DOA, WAS, ST6GAL1, CARHSP1

Column: ncomms6283-s2.xlsx-DC_modules_GSEA_Geneset-M24_2
Caption: Supplementary Data 1 [Gene Set Modules]Supplementary Data 1
Genes (19): SPI1, DCANP1, MEF2D, TBL1X, IFNGR1, BRI3, ANKLE2, PTPRE, RHOT1, FOXN3, CORO1B, LAPTM5, RGS10, RASAL1, TBC1D14, CTNS, POLE3, PPP1CC, SLC25A19

Column: ncomms6283-s2.xlsx-DC_modules_GSEA_Geneset-M24_3
Caption: Supplementary Data 1 [Gene Set Modules]Supplementary Data 1
Genes (18): TNFAIP6, TNFAIP2, BIRC2, CCL5, MAFF, SOCS2, SINHCAF, NFKB2, SERPINB1, CSRNP1, MCOLN2, CLCF1, PIM1, CFLAR, ISG20, COXFA4L3, PARP10, MT2A

Column: ncomms6283-s2.xlsx-DC_modules_GSEA_Geneset-M24_4
Caption: Supplementary Data 1 [Gene Set Modules]Supplementary Data 1
Genes (17): ABTB2, IFI44, ZNFX1, ISG15, PARP14, OASL, GBP4, IFIT3, NEURL3, MX2, SAMD9, DHX58, IFIT2, HES4, HERC6, SAMD9L, GBP1

Column: ncomms6283-s2.xlsx-DC_modules_GSEA_Geneset-M25_1
Caption: Supplementary Data 1 [Gene Set Modules]Supplementary Data 1
Genes (21): PLGRKT, SGPP2, RHBDF2, BCL3, SPHK1, IL4R, ARL4C, ADAM19, MSC, CYP27B1, DNAJB6, STAT4, ZBTB17, GJB2, IL2RA, LILRA3, DUSP1, DRC9, CRLF2, AQP9, MT1E

Column: ncomms6283-s2.xlsx-DC_modules_GSEA_Geneset-M25_2
Caption: Supplementary Data 1 [Gene Set Modules]Supplementary Data 1
Genes (15): MBNL1, PPM1F, CH25H, ESYT1, PTPRO, AIF1, SORT1, LTA4H, FPR3, RGS12, WIPF1, PIP4K2A, PPIL3, SULF2, RAB11FIP1

Column: ncomms6283-s2.xlsx-DC_modules_GSEA_Geneset-M25_3
Caption: Supplementary Data 1 [Gene Set Modules]Supplementary Data 1
Genes (12): HMOX1, VAT1, ABHD12, EIF4B, SGSH, ACER3, TXNDC12, NRP1, CYBRD1, RPL22, SCARB1, SNX29

Column: ncomms6283-s2.xlsx-DC_modules_GSEA_Geneset-M25_4
Caption: Supplementary Data 1 [Gene Set Modules]Supplementary Data 1
Genes (14): TMEM60, TMEM109, RRAGD, KLF13, TST, YWHAH, TMEM97, NDUFS3, CORO1A, NPEPPS, SLC27A3, RASSF7, PDXP, PDCL3

Column: ncomms6283-s2.xlsx-DC_modules_GSEA_Geneset-M26_1
Caption: Supplementary Data 1 [Gene Set Modules]Supplementary Data 1
Genes (23): DEF8, DOCK2, OXA1L, RB1, FOS, GRB2, PLXDC2, RENBP, UNC45A, NEU1, SETDB2, DOCK11, TPST2, HNMT, ATP8B4, NSMAF, FAM110A, LMNA, MACROH2A1, ATP6V0A1, CCL3L1, SLA, HSD17B4

Column: ncomms6283-s2.xlsx-DC_modules_GSEA_Geneset-M26_2
Caption: Supplementary Data 1 [Gene Set Modules]Supplementary Data 1
Genes (16): IL1A, LILRB2, IL6, MAFF, CXCL1, MAP3K8, ICAM1, CYP4B1, IER3, CXCL8, ADAM15, IRAK2, CCL5, CXCL2, CCL4L1, SLC25A24

Column: ncomms6283-s2.xlsx-DC_modules_GSEA_Geneset-M26_3
Caption: Supplementary Data 1 [Gene Set Modules]Supplementary Data 1
Genes (15): CLEC4A, ZFP36L2, CD33, CTSC, RNF130, CLEC7A, CD68, PRCP, FXYD5, SUCNR1, RBPJ, SAT2, SULF2, CD80, ITGB7

Column: ncomms6283-s2.xlsx-DC_modules_GSEA_Geneset-M26_4
Caption: Supplementary Data 1 [Gene Set Modules]Supplementary Data 1
Genes (14): IFIT3, SPATS2L, HELZ2, PLSCR1, PHF11, LAP3, CXCL10, SP110, TNFSF10, CD36, EIF2AK2, OAS1, RSAD2, IRF7

Column: ncomms6283-s2.xlsx-DC_modules_GSEA_Geneset-M26_5
Caption: Supplementary Data 1 [Gene Set Modules]Supplementary Data 1
Genes (12): HCST, PPT1, RGS10, GRN, PLD3, PON2, LST1, LY86, COTL1, ARID1A, CLTB, NCF2

Column: ncomms6283-s2.xlsx-DC_modules_GSEA_Geneset-M27_1
Caption: Supplementary Data 1 [Gene Set Modules]Supplementary Data 1
Genes (16): LYZ, GSN, ENTPD1, REPIN1, GABARAPL2, MNDA, CCL17, PNPLA6, H1-0, ITGB2, CLEC5A, PPP1R16B, CXCL16, ZMYND15, CD2, MCM3

Column: ncomms6283-s2.xlsx-DC_modules_GSEA_Geneset-M27_2
Caption: Supplementary Data 1 [Gene Set Modules]Supplementary Data 1
Genes (15): FAM13A, TXNIP, COLGALT1, DENND4C, HCLS1, SNX8, DENND4B, YPEL3, AGRN, FGD3, CD14, P4HA1, GATD3, PHF21A, DAB2

Column: ncomms6283-s2.xlsx-DC_modules_GSEA_Geneset-M27_3
Caption: Supplementary Data 1 [Gene Set Modules]Supplementary Data 1
Genes (15): IL1RN, AKR1A1, DNAAF1, C5orf15, PCNX1, CD274, ZNF366, CCL19, SOCS2, IL23A, CRLF2, DESI1, MYO1G, IDO1, BASP1

Column: ncomms6283-s2.xlsx-DC_modules_GSEA_Geneset-M27_4
Caption: Supplementary Data 1 [Gene Set Modules]Supplementary Data 1
Genes (15): TTYH3, POLR2J3, GLMP, CMTM7, VEGFB, ARHGDIB, NAPRT, ZNF385A, SLC66A3, ADARB1, SKAP2, CAT, CERK, NDUFV1, TOMM20

Column: ncomms6283-s2.xlsx-DC_modules_GSEA_Geneset-M28_1
Caption: Supplementary Data 1 [Gene Set Modules]Supplementary Data 1
Genes (18): MT1F, PLAC8, KBTBD11, BATF3, CEP135, TAPBP, PTPN2, CUL1, RFTN1, ATP1B3, CDK2, ALOX15B, STK26, PTPN1, ZHX2, LAD1, NUB1, MTF1

Column: ncomms6283-s2.xlsx-DC_modules_GSEA_Geneset-M28_2
Caption: Supplementary Data 1 [Gene Set Modules]Supplementary Data 1
Genes (16): NINJ1, LRRFIP2, KCNJ2, TNFRSF1B, KYNU, NAMPT, PFKFB3, LITAF, SLC25A28, SLAMF1, TRAF3IP2, MCL1, PTGS2, PIM3, WARS1, GK

Column: ncomms6283-s2.xlsx-DC_modules_GSEA_Geneset-M28_3
Caption: Supplementary Data 1 [Gene Set Modules]Supplementary Data 1
Genes (14): SLC7A8, AKR1B1, LGMN, PMP22, NTAN1, TMEM71, CBLB, PRNP, TSPAN4, IL1R2, ABCA6, ZNF395, TMEM236, RAMP1

Column: ncomms6283-s2.xlsx-DC_modules_GSEA_Geneset-M28_4
Caption: Supplementary Data 1 [Gene Set Modules]Supplementary Data 1
Genes (16): CIAO2A, LSM10, NCKAP1L, ANAPC13, NIF3L1, NUDT3, ARHGEF6, UBAC1, PBX3, APEX1, POLR3GL, FZD2, ZNF581, RNH1, MAPK1, SHPK

Column: ncomms6283-s2.xlsx-DC_modules_GSEA_Geneset-M29_1
Caption: Supplementary Data 1 [Gene Set Modules]Supplementary Data 1
Genes (23): LAMB3, SLC1A3, ALDH2, GPR132, NBN, RNF19B, CMPK2, NT5C3A, METTL1, C17orf58, PRPF3, ZNF394, CRLF2, UBE2L6, CD38, MAP1LC3A, DYNLT1, GCH1, ELMO2, IFI35, CKB, IL15RA, CMTR1

Column: ncomms6283-s2.xlsx-DC_modules_GSEA_Geneset-M29_2
Caption: Supplementary Data 1 [Gene Set Modules]Supplementary Data 1
Genes (16): PEA15, NET1, FSCN1, SUN2, CCL22, ARHGEF7, ANKRD22, SHISA5, CXCR4, KDM2B, CSF2RA, APP, PLA2G7, ARL5A, MRPS6, CYP2S1

Column: ncomms6283-s2.xlsx-DC_modules_GSEA_Geneset-M29_3
Caption: Supplementary Data 1 [Gene Set Modules]Supplementary Data 1
Genes (15): HSBP1, TSPO, EFHD2, EIF3L, LAMTOR4, ADCY7, TMEM147, TECR, CHCHD10, PNPO, REX1BD, GTF3A, REEP5, MCOLN1, CIAO1

Column: ncomms6283-s2.xlsx-DC_modules_GSEA_Geneset-M29_4
Caption: Supplementary Data 1 [Gene Set Modules]Supplementary Data 1
Genes (17): ZNF106, LMO2, RNASE4, ANG, AHNAK, ADORA3, PYGL, ETV2, RCBTB2, INPP5D, PLCG2, ABCB10, SMARCA2, TMEM91, C1orf54, PLCB2, HSPA6

Column: ncomms6283-s2.xlsx-DC_modules_GSEA_Geneset-M29_5
Caption: Supplementary Data 1 [Gene Set Modules]Supplementary Data 1
Genes (15): IGFLR1, SVBP, ZDHHC7, CAMLG, SPSB3, ARHGAP17, PDCL3, RPAIN, MICAL1, ADAP2, FOXN2, GRK2, LSP1, MARF1, OPN3

Column: ncomms6283-s2.xlsx-DC_modules_GSEA_Geneset-M29_6
Caption: Supplementary Data 1 [Gene Set Modules]Supplementary Data 1
Genes (15): POLR1D, CNBP, LPIN1, GLUD1, GPI, BCL2L1, FADS1, PLOD1, HAVCR2, NDRG1, SPIRE1, PIK3IP1, GBE1, ARHGAP30, CBL

Column: ncomms6283-s2.xlsx-DC_modules_GSEA_Geneset-M29_7
Caption: Supplementary Data 1 [Gene Set Modules]Supplementary Data 1
Genes (11): GPR183, CD83, NDE1, NECTIN2, BIRC3, TRAFD1, RGS1, GPR137B, PTGER4, SAMSN1, STAT5A

Column: ncomms6283-s2.xlsx-DC_modules_GSEA_Geneset-M29_8
Caption: Supplementary Data 1 [Gene Set Modules]Supplementary Data 1
Genes (13): STX11, GBP5, P2RX4, PDE4B, JUNB, SOCS1, B4GALT5, IFIT3, SRC, TNFAIP8, WARS1, WTAP, CD93

Column: ncomms6283-s2.xlsx-DC_modules_GSEA_Geneset-M29_9
Caption: Supplementary Data 1 [Gene Set Modules]Supplementary Data 1
Genes (10): SLC11A2, CEMIP2, TNFRSF4, SERPINB2, DCUN1D3, PFKFB3, MMP10, NLRP3, PLAUR, ITGAV

Column: ncomms6283-s2.xlsx-DC_modules_GSEA_Geneset-M30_1
Caption: Supplementary Data 1 [Gene Set Modules]Supplementary Data 1
Genes (24): HMGB2, CEBPD, TRIM4, FOXJ2, SF3A3, LSM14A, SSU72, FAM20C, MAP4K2, ITGB2, MTIF3, PAGR1, ATP6V0C, CALM2, PSMC2, MRPL43, ADSL, THAP11, WASHC5, GTF3C2, NARS1, FAM32A, BRAT1, GRB2

Column: ncomms6283-s2.xlsx-DC_modules_GSEA_Geneset-M30_2
Caption: Supplementary Data 1 [Gene Set Modules]Supplementary Data 1
Genes (19): TAX1BP3, RPL13A, CHLSN, SLC25A6, ATP6V0C, ALDH9A1, COMMD6, PPA2, SCAF11, CAB39, LIMS1, GNAQ, ATP6V1F, CD68, NDUFS7, TTC3, HOMER2, CSNK2B, LY96

Column: ncomms6283-s2.xlsx-DC_modules_GSEA_Geneset-M30_3
Caption: Supplementary Data 1 [Gene Set Modules]Supplementary Data 1
Genes (20): FKBP15, IGSF6, ALDOA, DCP2, LPXN, LFNG, CCND3, HNMT, HSD17B11, LYSET, CRTC3, ZBTB4, ARL2, PLIN2, CYP1B1, MGAT1, FAM120A, CD14, IL18BP, ZNF106

Column: ncomms6283-s2.xlsx-DC_modules_GSEA_Geneset-M30_4
Caption: Supplementary Data 1 [Gene Set Modules]Supplementary Data 1
Genes (18): PLPBP, SHTN1, PPARG, PCMT1, SCAP, ASPSCR1, CIAO2A, PCCB, PIK3R2, ATP5F1A, MAN2B2, UVRAG, PAK1, RYK, AIF1, CIITA, APMAP, BEX4

Column: ncomms6283-s2.xlsx-DC_modules_GSEA_Geneset-M30_5
Caption: Supplementary Data 1 [Gene Set Modules]Supplementary Data 1
Genes (12): NPC2, LMNA, TPP1, ALOX15, NUPR1, EEF1B2, HPCAL1, NRROS, SPI1, HLA-DMA, RNASE1, CITED2

Column: ncomms6283-s2.xlsx-DC_modules_GSEA_Geneset-M30_6
Caption: Supplementary Data 1 [Gene Set Modules]Supplementary Data 1
Genes (12): HOMER2, DNASE1L3, CCL26, PLSCR3, TMEM273, MAP1S, TSPAN32, CTSL, C1QB, ANGPTL4, DUOX1, CCL15

Column: ncomms6283-s2.xlsx-DC_modules_GSEA_Geneset-M31_1
Caption: Supplementary Data 1 [Gene Set Modules]Supplementary Data 1
Genes (23): ACSL1, GK, GBP2, IL10, MAP2K3, TNFRSF21, NAMPT, IL1RN, PIGA, ELL2, SLC7A5, SLC39A8, XBP1, LILRA3, ETS2, TNIP3, SLC43A3, PSMA6, YRDC, TXN, S100A9, PLAGL2, MMP12

Column: ncomms6283-s2.xlsx-DC_modules_GSEA_Geneset-M31_2
Caption: Supplementary Data 1 [Gene Set Modules]Supplementary Data 1
Genes (21): THBS1, AKR1A1, SLAMF7, ADA, GYPC, HLA-F, CHMP4B, MTHFS, SIAH2, GADD45B, C17orf58, TRADD, BMP6, CKAP4, TMEM131, TTYH2, PNKD, STAT3, COA1, ID2, N4BP2L1

Column: ncomms6283-s2.xlsx-DC_modules_GSEA_Geneset-M31_3
Caption: Supplementary Data 1 [Gene Set Modules]Supplementary Data 1
Genes (20): HERPUD1, SLC29A1, CLEC12A, SPG21, AP2S1, SULF2, RFNG, VSIR, POLR2B, PARL, ATM, ANXA11, WWP1, DPYD, RNASE4, MLEC, VCAN, MPC1, CEPT1, CTSA

Column: ncomms6283-s2.xlsx-DC_modules_GSEA_Geneset-M31_4
Caption: Supplementary Data 1 [Gene Set Modules]Supplementary Data 1
Genes (18): MCM5, ARHGAP30, MTSS1, GLG1, KLHDC3, PDCD6, ABHD12, DNTTIP1, PDHB, DIMT1, PTPRC, STRADA, GALK1, TPRG1L, YARS1, PLXNB2, MYLIP, NUP85

Column: ncomms6283-s2.xlsx-DC_modules_GSEA_Geneset-M31_5
Caption: Supplementary Data 1 [Gene Set Modules]Supplementary Data 1
Genes (18): PAPSS1, SNU13, ARHGAP15, SNRNP25, AKR7A2, ATP5IF1, APEX1, TRAPPC2L, DHRS4, SIVA1, LAMTOR1, NDUFB5, HIGD2A, TMEM14C, BTBD2, FIS1, TMEM256, EIF3G

Column: ncomms6283-s2.xlsx-DC_modules_GSEA_Geneset-M31_6
Caption: Supplementary Data 1 [Gene Set Modules]Supplementary Data 1
Genes (11): CPVL, ABHD8, KAT2B, C1QC, BLVRB, HLA-DRB4, SNX2, PTGS1, HLA-DPB1, NAAA, DPEP2

Column: ncomms6283-s2.xlsx-DC_modules_GSEA_Geneset-M32_1
Caption: Supplementary Data 1 [Gene Set Modules]Supplementary Data 1
Genes (33): GLB1, DDX19B, DDRGK1, EFTUD2, PHKB, PARP1, PI4KA, CHKA, TLR8, ATP5F1A, SH3GLB2, PARL, DIP2B, SLC35A1, AP3M1, TCEA1, GRN, RNPEP, ACSS2, M6PR, PTDSS1, PPP1CA, TRIM8, KLHL22, LCMT1, SETD3, BRD9, MAN2B1, LRPAP1, PSMF1, CDK5RAP2, RRM1, RTRAF

Column: ncomms6283-s2.xlsx-DC_modules_GSEA_Geneset-M32_2
Caption: Supplementary Data 1 [Gene Set Modules]Supplementary Data 1
Genes (31): OXLD1, PFKFB4, IMP3, AP2S1, RPS6KB2, TCIRG1, CTDSP1, CENPB, DEDD2, TOR1AIP1, SRSF9, SAFB2, CTDSP2, WDR33, NCK1, RNF7, FAM53C, ULK1, RNF24, ACSS2, UBN1, BCKDK, FNIP1, SLC26A6, ZBED5, IVNS1ABP, RNF181, MRFAP1L1, NT5C, SPOP, PPFIA1

Column: ncomms6283-s2.xlsx-DC_modules_GSEA_Geneset-M32_3
Caption: Supplementary Data 1 [Gene Set Modules]Supplementary Data 1
Genes (22): TP53I13, CTBP1, COMMD5, CXXC5, SYF2, BRPF1, ZNF148, SLC44A1, PHF3, USP3, EDC4, ATXN2, ZMIZ1, PSMG2, ZNF746, CNOT2, DAGLB, E4F1, CASP2, EIF2B4, PCNP, BCAT1

Column: ncomms6283-s2.xlsx-DC_modules_GSEA_Geneset-M32_4
Caption: Supplementary Data 1 [Gene Set Modules]Supplementary Data 1
Genes (20): MT1X, TGM2, SEMA4B, MUC1, GSDME, MT1G, EEF1AKMT3, C1orf122, CHST15, NDP, C1QTNF1, PAPSS2, CTSL, PLAUR, TNFRSF6B, SLC25A37, PGS1, TIMP1, CXCL5, CD44

Column: ncomms6283-s2.xlsx-DC_modules_GSEA_Geneset-M32_5
Caption: Supplementary Data 1 [Gene Set Modules]Supplementary Data 1
Genes (21): MILR1, RAB31, SLC16A5, HIBADH, RHBDD2, DUSP3, MYO1F, HCFC1R1, GPX3, SHMT2, CYFIP1, RPL15, HSPBAP1, ATP5PB, NAGPA, MYG1, C5AR1, ALDOC, PITX1, SMIM14, EIF3L

Column: ncomms6283-s2.xlsx-DC_modules_GSEA_Geneset-M32_6
Caption: Supplementary Data 1 [Gene Set Modules]Supplementary Data 1
Genes (20): LYPLAL1, SSH2, GYG1, CD151, CDK19, ATP6V1D, FAM3A, LPP, CRLS1, STX7, MYO5A, ATP6V1B2, VPS35, ERCC5, PCM1, CACYBP, SPNS1, VCL, GLO1, DDB1

Column: ncomms6283-s2.xlsx-DC_modules_GSEA_Geneset-M32_7
Caption: Supplementary Data 1 [Gene Set Modules]Supplementary Data 1
Genes (18): TSPAN33, BTG3, TUBB4B, MAPK13, POGLUT1, RELB, TRIP10, PPA1, PPP3CC, RUNX3, RASSF4, CYB5A, ADK, DPH3, ACOT9, JAK1, LMNB2, SNX11

Column: ncomms6283-s2.xlsx-DC_modules_GSEA_Geneset-M32_8
Caption: Supplementary Data 1 [Gene Set Modules]Supplementary Data 1
Genes (14): AIP, PRDX6, TPD52L2, AP2M1, HEBP1, DDIT3, SARAF, CORO1C, SLC44A1, FABP5, TBC1D2, DBNDD2, CNBP, DENND1B

Column: ncomms6283-s2.xlsx-DC_modules_GSEA_Geneset-M32_9
Caption: Supplementary Data 1 [Gene Set Modules]Supplementary Data 1
Genes (18): PTGES2, DCK, NSMCE4A, NSF, PRAG1, SH2B3, PPFIBP2, H2AZ1, SDHA, MMP25, RPS6KA1, PEX11B, CCDC12, FOXO1, NCOR2, IFI30, ENO3, MAP3K1

Column: ncomms6283-s2.xlsx-DC_modules_GSEA_Geneset-M32_11
Caption: Supplementary Data 1 [Gene Set Modules]Supplementary Data 1
Genes (14): PSMB9, FBXO6, TOMM34, OTOF, LGALS3BP, STAT1, TRIM22, LGALS9, CST7, ALOX15B, BCL2L13, IFITM1, STAT2, SLC15A4

Column: ncomms6283-s2.xlsx-DC_modules_GSEA_Geneset-M33_1
Caption: Supplementary Data 1 [Gene Set Modules]Supplementary Data 1
Genes (29): SLC6A12, SIK3, MRPS18B, ITPR3, GATAD2A, TIPRL, CBX4, APOBEC3G, CITED4, ANXA8, MT1M, APOL3, GYPC, ITM2C, MAOA, CACNB3, TBK1, CHMP5, RHOC, BLVRA, YME1L1, ACKR3, STK26, RCN1, TOR1B, NFKBIE, PAM, RAB29, LSS

Column: ncomms6283-s2.xlsx-DC_modules_GSEA_Geneset-M33_2
Caption: Supplementary Data 1 [Gene Set Modules]Supplementary Data 1
Genes (28): WDR6, SLC20A1, CXXC1, TSEN34, RAB40C, ZFAND5, PITPNM1, DDX42, PHF13, MNT, ATG12, CCR1, TNFRSF1A, ACIN1, CBX6, MRGBP, MSRB1, FNTA, PLEKHO2, MED22, PAFAH1B1, AFG3L2, FBXO33, GID8, UPF2, CDC16, PRDM4, SNRK

Column: ncomms6283-s2.xlsx-DC_modules_GSEA_Geneset-M33_3
Caption: Supplementary Data 1 [Gene Set Modules]Supplementary Data 1
Genes (23): NOCT, RTP4, OASL, CXCL11, KLF4, ARL5B, IL27, BIRC2, DENND5A, DUSP2, ETV3, N4BP2, NFKB1, IL10RA, SDC4, TNF, CD40, ZC3HAV1, LYSMD2, NEMP1, PMAIP1, PELI1, AHCY

Column: ncomms6283-s2.xlsx-DC_modules_GSEA_Geneset-M33_4
Caption: Supplementary Data 1 [Gene Set Modules]Supplementary Data 1
Genes (19): EIF3H, KANSL2, SF3B5, ATP6V1A, PEPD, EEF1G, GTF2A2, LSM4, CALM3, POLE4, RSL1D1, PEBP1, CLCN7, RPL7A, SEC11A, ATP5MC2, SULT1A1, LSM7, ZYG11B

Column: ncomms6283-s2.xlsx-DC_modules_GSEA_Geneset-M33_5
Caption: Supplementary Data 1 [Gene Set Modules]Supplementary Data 1
Genes (24): UBE2E2, ACVR1, PTPRC, KLHL5, SQLE, OSER1, POLR2A, TXNRD1, MAD2L2, HNRNPR, STK4, PLRG1, PRPF4, VPS4B, RASSF2, CSF2RA, RALA, GPSM3, FLOT2, HPS6, PUM1, GRSF1, MMD, EIF4E2

Column: ncomms6283-s2.xlsx-DC_modules_GSEA_Geneset-M33_6
Caption: Supplementary Data 1 [Gene Set Modules]Supplementary Data 1
Genes (25): TWF2, ADIPOR2, TSPAN3, VGLL4, TUBGCP2, CAPN1, COQ5, RHBDD2, LMBRD1, TGOLN2, TMEM59, APBB3, UQCRC1, WDR54, DNAJB2, ZNF318, CNOT8, ENO2, TMUB2, MYO18A, CRBN, MED20, SCAMP1, DIAPH1, COMMD3

Column: ncomms6283-s2.xlsx-DC_modules_GSEA_Geneset-M33_7
Caption: Supplementary Data 1 [Gene Set Modules]Supplementary Data 1
Genes (20): YIF1B, DIPK1A, ELF1, TMEM160, TMEM183A, CPNE3, PPP2R5C, ST3GAL5, ADAR, JPT1, TRAPPC5, RAB9A, GLRX5, HMGN2, NSL1, VMO1, ITFG1, RABEPK, FN3KRP, SIVA1

Column: ncomms6283-s2.xlsx-DC_modules_GSEA_Geneset-M33_8
Caption: Supplementary Data 1 [Gene Set Modules]Supplementary Data 1
Genes (19): SAT1, DSE, IL15, ALDH3A2, TUBB2A, PHF11, ADAR, EPOP, XAF1, KYNU, CHMP5, RTCB, SERPINB9, SQOR, TFRC, BAZ1A, UBE2Z, DNAJA1, TUBB6

Column: ncomms6283-s2.xlsx-DC_modules_GSEA_Geneset-M33_9
Caption: Supplementary Data 1 [Gene Set Modules]Supplementary Data 1
Genes (14): NENF, GUSB, ECHS1, ANGPTL4, CD74, SERBP1, S100A4, BSCL2, COMMD9, HLA-DQA1, IFI27L2, CYB5R1, ALOX5AP, ATG4C

Column: ncomms6283-s2.xlsx-DC_modules_GSEA_Geneset-M33_10
Caption: Supplementary Data 1 [Gene Set Modules]Supplementary Data 1
Genes (14): C9orf78, ACOD1, TM4SF1, LYRM1, F3, PANX1, CCL8, TJP2, MRPS24, PGAM4, TP53INP2, RCAN1, NCOA7, TICAM1

Column: ncomms6283-s2.xlsx-DC_modules_GSEA_Geneset-M33_11
Caption: Supplementary Data 1 [Gene Set Modules]Supplementary Data 1
Genes (17): MAP3K14, ETV6, ISCU, HCFC1, UTP6, SRXN1, CDC16, RCC2, MRPL22, CSE1L, METAP1, PPM1G, HPS5, SRRM1, HMGN4, PLOD3, VPS29

Column: ncomms6283-s2.xlsx-DC_modules_GSEA_Geneset-M33_12
Caption: Supplementary Data 1 [Gene Set Modules]Supplementary Data 1
Genes (17): EPHX1, SCN9A, MCUR1, SLX4, SLC37A4, STX2, GFOD1, ACTN1, RAB3IL1, ALOX15, GNS, AP2A2, ID1, ITM2C, IL17RB, CALML4, CDR2L

Column: ncomms6283-s2.xlsx-DC_modules_GSEA_Geneset-M33_13
Caption: Supplementary Data 1 [Gene Set Modules]Supplementary Data 1
Genes (13): SLFN11, CD53, HLA-DRB3, ADA2, RAB24, TMEM51, FYB1, NIBAN2, SVIL, ITGAX, IQGAP2, SLC66A2, CTSZ

Column: ncomms6283-s2.xlsx-DC_modules_GSEA_Geneset-M33_15
Caption: Supplementary Data 1 [Gene Set Modules]Supplementary Data 1
Genes (14): GLE1, ANP32B, CLSTN1, PIAS1, ERAL1, SPECC1L, TBC1D8, MKNK2, EIF2AK1, LSM2, CNPPD1, KDM2A, MRPS12, ELOVL1

Column: ncomms6283-s2.xlsx-DC_modules_GSEA_Geneset-M34_1
Caption: Supplementary Data 1 [Gene Set Modules]Supplementary Data 1
Genes (41): DCAF7, PRR14L, SYF2, MCRS1, SUGP2, POGK, NCSTN, SIAH1, DCTN2, BNIP2, NAP1L4, TYK2, CSNK1D, ASCC2, SIPA1, RABGAP1, CCT3, QRICH1, TMEM203, FLVCR2, RNF220, CWC15, LARP4B, ZNHIT3, UNC50, CYB561D1, TRRAP, SAFB, COPS7A, ARHGAP1, MKRN1, MUL1, COPS5, DEDD, BCLAF1, ABR, CNOT11, AP1M1, XAB2, CPSF4, C1orf50
